Source: Rummagene, which extracts columns of genes from supplementary tables. Genes are given as human symbols even where the study used another organism, and not in the table's order.

Genes (30): ARID1A, BMAL1, BRD8, CALR, CLOCK, CRY1, CRY2, CTSB, CTSH, CTSL, CTSS, GAS2L1, GATA1, GCLM, GHSR, JAK2, KIT, KLF9, LMO2, LMO3, MED1, NEDD4, NR3C1, PER1, PHB1, PPARGC1A, PPP5C, RDX, THRB, YWHAH
Column: 12929_2022_Article_822.nxml--Unnamed_0; 12929_2022_822_MOESM1_ESM.docx-15-Table_S16_Association_between_rs75776403_and_corticosteroid_receptor_signaling_or_thyroid-stimulated_pathway_genes
Caption: hypothalamus-pituitary-thyroid (HPT) axis maintains thyroid hormone homeostasis in humans, correlations of CLEC18A mRNA with **3**  Association between CLEC18A mRNA level and the (leading edge) genes implicated in the thyroid-stimulated pathway or corticosteroid receptor signalingGeneBRD8MED1KLF9CTSLCTSBGAS2L1KITPPARGC1AGCLMRDXGATA1CTSSGHSRLMO2CTSHTHRBARID1AJAK2CRY1CLOCKNR3C1PPP5CPER1CALRCRY2ARNTLPHBYWHAHNEDD4LMO3

Genes (7): TG, THRA, THRB, TRH, TRHR, TSHB, TSHR
Column: 12929_2022_822_MOESM1_ESM.docx-13-Table_S14_Association_between_A_rs75776403_or_B_CLEC18A_mRNA_level_with_thyroid_hormone_axial_genes
Caption: To identify the genetic variants that impact CLEC**1**  Additional file 1: Table S1. Frequency of non-synonymous variants in CLEC18 genes among different ethnic populations from the data of 1000 Genome Project. Table S2. The 48 variants as significant cis-expression quantitative trait loci (cis-eQTL) for CLEC18 family genes (GTEx Portal). Table S3. The cis-eQTL annotation of rs75776403. Figure S1. Boxplot showing the distribution of CLEC18A transcript (mRNA) levels across rs75776403 genotypes. Table S4. The 86 quantitative traits (11 phenotype categories) included in this study (N = 68,080). Table S5. The 24 additional quantitative traits are included in this study. Table S6. Association results of rs75776403 to the quantitative traits. Table S7. The 84 binary traits (16 phenotype categories) are included in this study. Table S8. Association results of rs75776403 and binary traits. Table S9. The 19 ordered traits (4 phenotype categories) are included in this study. Table S10. Association results of rs75776403 and ordinary traits. Table S11. Phenome-wide association study for CLEC18A rs75776403 in UK Biobank (UKB) and BioBank Japan (BBJ). Table S12. Significantly enriched pathways (and/or gene sets) were identified by gene-set enrichment analysis (GSEA). Table S13. Gene-set enrichment analysis (GSEA) results of phosphoproteomics that were associated with rs75776403. Figure S2. Pairwise correlation plot showing a gene–gene correlation between genes that are involved in the cellular response to thyroid hormone stimulus (purple) and corticosteroid receptor signaling pathways (orange). CLEC18A gene is marked using a red dot. Table S14. Association between (A) rs75776403 or (B) CLEC18A mRNA level with thyroid hormone axial genes. Table S15. Gene set of cellular response to thyroid hormone stimulus and corticosteroid receptor signaling pathway in gene ontology (GO) biological process (BP) database. Table S16. Association between rs75776403 and corticosteroid receptor signaling or thyroid-stimulated pathway genes. Table S17. Association between CLEC18A and thyroid stimulated pathways or corticosteroid receptor signaling genes in adrenal gland, liver, ovary, and testis tissues from GTEx portal

Paper: PMC9206359
